Paper: PMC10359415 (part 2 of 3)
Gene lists read by software from the paper's tables and supplementary files (Rummagene). Names were converted to human gene symbols, whatever the organism studied; row order is not kept.

Column: 41467_2023_39958_MOESM4_ESM.xlsx-Supplementary_Data_3-Unnamed_60
Caption: clinical research and therapy follows the criteria published by the International Society for Cellular Therapy**1**  Supplementary Data 1–13
Genes (19): ATP6V0D1, BAHD1, BSCL2, CLASP2, COL3A1, CTSS, GNA14, HSP90AB1, LDHA, NTHL1, ORC3, PEA15, PSMC6, PTH1R, RBMX, SMC1B, SOX11, TATDN2, UBC

Column: 41467_2023_39958_MOESM4_ESM.xlsx-Supplementary_Data_3-Unnamed_61
Caption: clinical research and therapy follows the criteria published by the International Society for Cellular Therapy**1**  Supplementary Data 1–13
Genes (19): ACIN1, AOPEP, CCND3, COL6A3, EIF4E, G6PC1, GDF10, GLI1, IDI1, IFT80, KCNH1, LY96, OGG1, POGZ, RCN3, TUBG2, VAPB, XPOT, ZFP36L1

Column: 41467_2023_39958_MOESM4_ESM.xlsx-Supplementary_Data_3-Unnamed_62
Caption: clinical research and therapy follows the criteria published by the International Society for Cellular Therapy**1**  Supplementary Data 1–13
Genes (19): ADGRF1, CLTC, GJA5, GLI2, GOSR2, JUN, LSM4, PARP1, PCOLCE2, PGM1, PSMA8, PTPN11, PTTG2, RAB13, RHBDD2, SMC5, TBX3, VPS4A, WAPL

Column: 41467_2023_39958_MOESM4_ESM.xlsx-Supplementary_Data_3-Unnamed_63
Caption: clinical research and therapy follows the criteria published by the International Society for Cellular Therapy**1**  Supplementary Data 1–13
Genes (19): CHAC1, CHMP2A, COL1A2, DKKL1, EDEM1, FLNA, GLI3, GPI, LMNA, MDM2, MYF6, NCF1, NKX3-2, PARP3, RNF5, SETX, SFN, TERT, TSC2

Column: 41467_2023_39958_MOESM4_ESM.xlsx-Supplementary_Data_3-Unnamed_64
Caption: clinical research and therapy follows the criteria published by the International Society for Cellular Therapy**1**  Supplementary Data 1–13
Genes (18): ABRAXAS2, BBS9, CHAMP1, CTSB, E2F1, FGF22, GSK3B, MYADM, MYH2, PMS1, PSMD4, RAD54L2, RARB, SEL1L, STC2, TATDN2, TFAP2A, THPO

Column: 41467_2023_39958_MOESM4_ESM.xlsx-Supplementary_Data_3-Unnamed_65
Caption: clinical research and therapy follows the criteria published by the International Society for Cellular Therapy**1**  Supplementary Data 1–13
Genes (18): CUL7, GNB3, KIF4B, MAPK12, NPPC, NR2E1, PDIA5, PMS2, PPIB, PPP1CA, PSMB4, PSME4, RARG, RRS1, SGTA, SOX8, TFDP1, TGFB1I1

Column: 41467_2023_39958_MOESM4_ESM.xlsx-Supplementary_Data_3-Unnamed_66
Caption: clinical research and therapy follows the criteria published by the International Society for Cellular Therapy**1**  Supplementary Data 1–13
Genes (16): BMP1, DUSP3, HGF, HSP90B1, NABP1, NSMCE2, NUDT7, PDS5A, PGAM2, PHLDA1, PSMC2, RB1, SPARC, TP53, TSPYL4, ZBTB17

Column: 41467_2023_39958_MOESM4_ESM.xlsx-Supplementary_Data_3-Unnamed_67
Caption: clinical research and therapy follows the criteria published by the International Society for Cellular Therapy**1**  Supplementary Data 1–13
Genes (15): CDK1, CHMP4A, COL3A1, CTSS, HNRNPC, HSP90B1, LSM1, METRNL, MYOG, NCAPD3, PNKP, RHOB, SFRP2, TNFAIP2, VEGFA

Column: 41467_2023_39958_MOESM4_ESM.xlsx-Supplementary_Data_3-Unnamed_68
Caption: clinical research and therapy follows the criteria published by the International Society for Cellular Therapy**1**  Supplementary Data 1–13
Genes (17): CLASP1, COL4A3, ESPL1, HNRNPU, IL4, MYH4, POLA1, PSMD6, PTGR3, RACGAP1, SCX, SDAD1, SERPINB2, SLC10A6, SMCHD1, UBE2G2, VEGFC

Column: 41467_2023_39958_MOESM4_ESM.xlsx-Supplementary_Data_3-Unnamed_69
Caption: clinical research and therapy follows the criteria published by the International Society for Cellular Therapy**1**  Supplementary Data 1–13
Genes (17): AEBP1, ANAPC10, COL22A1, CYBB, EIF4A2, FZD3, GPER1, HOXA2, NCAPH, NCAPH2, OBSL1, POLD1, SHOX2, STAT2, STAT3, TES, UFD1

Column: 41467_2023_39958_MOESM4_ESM.xlsx-Supplementary_Data_3-Unnamed_70
Caption: clinical research and therapy follows the criteria published by the International Society for Cellular Therapy**1**  Supplementary Data 1–13
Genes (17): ANAPC4, CD44, CREB3L2, CRTAP, EIF4E, FFAR2, HBEGF, HSD17B4, ITGB3BP, MAU2, NANOG, POLE, PSMC3, RAD21, SLA, TRA2B, VCP

Column: 41467_2023_39958_MOESM4_ESM.xlsx-Supplementary_Data_3-Unnamed_71
Caption: clinical research and therapy follows the criteria published by the International Society for Cellular Therapy**1**  Supplementary Data 1–13
Genes (17): B2M, BMP2, BUB1B, COL24A1, EGFR, GRK5, HMGA2, HNRNPU, HSPE1, IARS1, IGFBP1, KAT6B, MEF2C, NCAPH, POLE2, WFS1, ZFAND5

Column: 41467_2023_39958_MOESM4_ESM.xlsx-Supplementary_Data_3-Unnamed_72
Caption: clinical research and therapy follows the criteria published by the International Society for Cellular Therapy**1**  Supplementary Data 1–13
Genes (16): ANAPC11, APC, BMP4, CABIN1, COL8A2, DDX10, FN1, GPX1, KCNE4, NOS1, NUP62, PDIA3, PLA2G12A, POLG, TNC, TRIM25

Column: 41467_2023_39958_MOESM4_ESM.xlsx-Supplementary_Data_3-Unnamed_73
Caption: clinical research and therapy follows the criteria published by the International Society for Cellular Therapy**1**  Supplementary Data 1–13
Genes (16): ATF4, BMP6, CDKN1A, CNN3, COL6A5, GEMIN4, GEN1, IARS1, KIF4A, MAPK10, PADI4, POLH, RB1, RNF103, TAP1, TRIB2

Column: 41467_2023_39958_MOESM4_ESM.xlsx-Supplementary_Data_3-Unnamed_74
Caption: clinical research and therapy follows the criteria published by the International Society for Cellular Therapy**1**  Supplementary Data 1–13
Genes (16): AAMDC, BMPR1A, CALR, CD151, CDC26, CEBPB, CENPI, EIF2S2, IBSP, IGFBP7, IK, POLI, SKP2, TARS1, TMUB2, UBB

Column: 41467_2023_39958_MOESM4_ESM.xlsx-Supplementary_Data_3-Unnamed_75
Caption: clinical research and therapy follows the criteria published by the International Society for Cellular Therapy**1**  Supplementary Data 1–13
Genes (16): ABL1, ALDH18A1, BMPR1B, CACNA1H, CD14, CUL1, DDX5, DERL1, EPGN, ERO1A, ESM1, FFAR4, INCENP, PLEC, POLL, THEM4

Column: 41467_2023_39958_MOESM4_ESM.xlsx-Supplementary_Data_3-Unnamed_76
Caption: clinical research and therapy follows the criteria published by the International Society for Cellular Therapy**1**  Supplementary Data 1–13
Genes (16): BAG6, BMPR2, COL18A1, DDIT4, EGR2, GSN, KIFC1, MCM9, MYD88, NIPBL, POLQ, RIT1, SMAD3, SMPD1, SOX8, TMEM119

Column: 41467_2023_39958_MOESM4_ESM.xlsx-Supplementary_Data_3-Unnamed_77
Caption: clinical research and therapy follows the criteria published by the International Society for Cellular Therapy**1**  Supplementary Data 1–13
Genes (16): ANAPC15, CACNG1, FOSL2, GSN, HSPA9, KIF25, MKNK2, NR4A1, P4HB, PRKCG, PSMD1, RSPO2, SMAD4, SNAI2, UBXN8, XRCC6

Column: 41467_2023_39958_MOESM4_ESM.xlsx-Supplementary_Data_3-Unnamed_78
Caption: clinical research and therapy follows the criteria published by the International Society for Cellular Therapy**1**  Supplementary Data 1–13
Genes (15): ANAPC2, COL4A1, DNAJB14, H2BC1, HES1, HSPA1A, KIF22, NSL1, OSTN, PPFIA4, PPP2R1B, RAD1, SEC11A, SOX5, TLR1

Column: 41467_2023_39958_MOESM4_ESM.xlsx-Supplementary_Data_3-Unnamed_79
Caption: clinical research and therapy follows the criteria published by the International Society for Cellular Therapy**1**  Supplementary Data 1–13
Genes (15): CAB39L, COL14A1, EIF4A3, FOXRED2, HTR2A, IER2, IGF1, KPNB1, MB, RAD17, SH2B1, SHPRH, SOX9, TFDP2, TLR6

Column: 41467_2023_39958_MOESM4_ESM.xlsx-Supplementary_Data_3-Unnamed_80
Caption: clinical research and therapy follows the criteria published by the International Society for Cellular Therapy**1**  Supplementary Data 1–13
Genes (15): ARPC3, CHMP2B, COL4A5, EDEM3, HTR2C, IGF2, JUNB, MAD2L1, POP4, PRKDC, PSMD2, RAD21, RAD54B, SPHK1, TGFB1

Column: 41467_2023_39958_MOESM4_ESM.xlsx-Supplementary_Data_3-Unnamed_81
Caption: clinical research and therapy follows the criteria published by the International Society for Cellular Therapy**1**  Supplementary Data 1–13
Genes (15): CALR, CCN1, COL25A1, ERO1A, FFAR4, L3MBTL1, MAD2L1, MAFF, MOS, NIPBL, PITX2, RAD23A, SCHIP1, SEL1L2, TGFBR1

Column: 41467_2023_39958_MOESM4_ESM.xlsx-Supplementary_Data_3-Unnamed_82
Caption: clinical research and therapy follows the criteria published by the International Society for Cellular Therapy**1**  Supplementary Data 1–13
Genes (14): ANAPC4, ASF1A, C1QL4, CEBPG, COL27A1, IHH, MEF2D, MRE11, MYC, NCK1, PSMD13, RAD23B, TGFBR2, UBXN6

Column: 41467_2023_39958_MOESM4_ESM.xlsx-Supplementary_Data_3-Unnamed_83
Caption: clinical research and therapy follows the criteria published by the International Society for Cellular Therapy**1**  Supplementary Data 1–13
Genes (14): BAG3, FBXO5, HM13, IL2RG, IL6, IL6R, LAMB3, NR4A1, POT1, PSMD12, RAD50, SMAD2, SMTN, TRPS1

Column: 41467_2023_39958_MOESM4_ESM.xlsx-Supplementary_Data_3-Unnamed_84
Caption: clinical research and therapy follows the criteria published by the International Society for Cellular Therapy**1**  Supplementary Data 1–13
Genes (13): AKAP8L, CDKN1A, CHD5, COL13A1, IL11, ILK, KDELR3, PFN1, PNP, RAD51, TMUB1, WNT7A, YWHAQ

Column: 41467_2023_39958_MOESM4_ESM.xlsx-Supplementary_Data_3-Unnamed_85
Caption: clinical research and therapy follows the criteria published by the International Society for Cellular Therapy**1**  Supplementary Data 1–13
Genes (14): AREG, CEBPB, CHEK2, COL4A6, FASLG, GAA, INHBB, MTBP, NOC2L, PSMB8, RAD51B, RHBDD1, RHOH, WNT10B

Column: 41467_2023_39958_MOESM4_ESM.xlsx-Supplementary_Data_3-Unnamed_86
Caption: clinical research and therapy follows the criteria published by the International Society for Cellular Therapy**1**  Supplementary Data 1–13
Genes (15): ATM, CDC23, CNOT2, COLGALT2, INS, LRP3, NAP1L5, NOD1, RAD51C, SLC38A2, SYVN1, TAP2, TPD52L1, TUBG2, WNT2B

Column: 41467_2023_39958_MOESM4_ESM.xlsx-Supplementary_Data_3-Unnamed_87
Caption: clinical research and therapy follows the criteria published by the International Society for Cellular Therapy**1**  Supplementary Data 1–13
Genes (15): AKAP8L, CAV1, COL11A2, DAPP1, EP300, HLA-C, HSPB2, LRP5, NEK2, PTPRQ, RAD52, SHC1, TAGLN2, VPS4A, WNT9A

Column: 41467_2023_39958_MOESM4_ESM.xlsx-Supplementary_Data_3-Unnamed_88
Caption: clinical research and therapy follows the criteria published by the International Society for Cellular Therapy**1**  Supplementary Data 1–13
Genes (15): CHMP2A, COL5A2, GPER1, GSK3B, HLA-E, LAMB3, LTF, NUMA1, RAD54B, SGCA, SPCS3, TRIB1, UBE2D3, USP13, ZBTB16

Column: 41467_2023_39958_MOESM4_ESM.xlsx-Supplementary_Data_3-Unnamed_89
Caption: clinical research and therapy follows the criteria published by the International Society for Cellular Therapy**1**  Supplementary Data 1–13
Genes (14): BDKRB2, BRSK2, CAB39, CDKN2A, COL15A1, DYNC1LI1, GDF6, H2AX, H2BW2, HLA-G, LNPK, RAD54L, UBE2S, ZFP36

Column: 41467_2023_39958_MOESM4_ESM.xlsx-Supplementary_Data_3-Unnamed_90
Caption: clinical research and therapy follows the criteria published by the International Society for Cellular Therapy**1**  Supplementary Data 1–13
Genes (14): AP2M1, BAG3, CDKN1C, CHMP1A, COL6A6, COX7A1, GOLGA2, GTF2F2, HMGA2, LEP, PSMB10, RAD9A, SLC1A4, USP14

Column: 41467_2023_39958_MOESM4_ESM.xlsx-Supplementary_Data_3-Unnamed_91
Caption: clinical research and therapy follows the criteria published by the International Society for Cellular Therapy**1**  Supplementary Data 1–13
Genes (14): CDKN1B, CEBPD, CHAMP1, COL28A1, COL4A2, GTF2H1, HLA-B, LPL, MAP3K7, NUSAP1, RBBP8, RPS14, TMEM67, WNT5B

Column: 41467_2023_39958_MOESM4_ESM.xlsx-Supplementary_Data_3-Unnamed_92
Caption: clinical research and therapy follows the criteria published by the International Society for Cellular Therapy**1**  Supplementary Data 1–13
Genes (13): ADAMTS12, ANAPC5, CDKN1A, DES, GTF2H2, HLA-A, KIF4B, LRP5, NPM1, PLXNB2, PRKAG1, RECQL, TMEM259

Column: 41467_2023_39958_MOESM4_ESM.xlsx-Supplementary_Data_3-Unnamed_93
Caption: clinical research and therapy follows the criteria published by the International Society for Cellular Therapy**1**  Supplementary Data 1–13
Genes (13): BMAL1, CDKN2D, CHUK, CNOT6, CSNK2B, CTF1, DERL3, EIF1, GDF5, GTF2H3, LCMT1, NSMCE2, RECQL4

Column: 41467_2023_39958_MOESM4_ESM.xlsx-Supplementary_Data_3-Unnamed_94
Caption: clinical research and therapy follows the criteria published by the International Society for Cellular Therapy**1**  Supplementary Data 1–13
Genes (12): AXIN2, CCNA1, CHMP5, CKS1B, COL15A1, GADD45A, GTF2H4, PRKAA2, RECQL5, RGCC, RNF185, UBA52

Column: 41467_2023_39958_MOESM4_ESM.xlsx-Supplementary_Data_3-Unnamed_95
Caption: clinical research and therapy follows the criteria published by the International Society for Cellular Therapy**1**  Supplementary Data 1–13
Genes (12): ANAPC11, ATF1, CDKN2B, CHMP4A, COL27A1, HSPA1B, KCNH2, NCAPH2, PSAT1, PSMB11, REV1, TMEM129

Column: 41467_2023_39958_MOESM4_ESM.xlsx-Supplementary_Data_3-Unnamed_96
Caption: clinical research and therapy follows the criteria published by the International Society for Cellular Therapy**1**  Supplementary Data 1–13
Genes (12): AGRN, CDKN2C, EIF4G1, IER3, PLK1, PSMB9, RACGAP1, RFC3, SCIN, SLC2A1, UBE4A, UBN1

Column: 41467_2023_39958_MOESM4_ESM.xlsx-Supplementary_Data_3-Unnamed_97
Caption: clinical research and therapy follows the criteria published by the International Society for Cellular Therapy**1**  Supplementary Data 1–13
Genes (11): FBXO44, FZR1, H1-0, JUND, MRC1, MYO1C, NCAPH2, PIN1, RPA1, RUNX2, YWHAZ

Column: 41467_2023_39958_MOESM4_ESM.xlsx-Supplementary_Data_3-Unnamed_98
Caption: clinical research and therapy follows the criteria published by the International Society for Cellular Therapy**1**  Supplementary Data 1–13
Genes (12): ANAPC4, ATRX, EDEM1, H1-2, MAFK, RPAIN, SEC22B, SERPINH1, SIRT2, SLC30A5, SMC3, TNFRSF1A

Column: 41467_2023_39958_MOESM4_ESM.xlsx-Supplementary_Data_3-Unnamed_99
Caption: clinical research and therapy follows the criteria published by the International Society for Cellular Therapy**1**  Supplementary Data 1–13
Genes (12): ANAPC13, FGF18, H1-3, HERPUD1, HNRNPU, IKBKG, INO80, LCK, MTREX, MYD88, RUVBL2, SGCD

Column: 41467_2023_39958_MOESM4_ESM.xlsx-Supplementary_Data_3-Unnamed_100
Caption: clinical research and therapy follows the criteria published by the International Society for Cellular Therapy**1**  Supplementary Data 1–13
Genes (11): APC, CCN4, H1-4, KIF5B, MAP10, ODC1, PCNA, PSMB3, RPS6KA3, SETX, SORBS1

Column: 41467_2023_39958_MOESM4_ESM.xlsx-Supplementary_Data_3-Unnamed_101
Caption: clinical research and therapy follows the criteria published by the International Society for Cellular Therapy**1**  Supplementary Data 1–13
Genes (10): DCP1A, H1-5, HSPA1A, NGF, PKDCC, PNRC1, SMC1A, SPDL1, TTK, VIPR1

Column: 41467_2023_39958_MOESM4_ESM.xlsx-Supplementary_Data_3-Unnamed_102
Caption: clinical research and therapy follows the criteria published by the International Society for Cellular Therapy**1**  Supplementary Data 1–13
Genes (10): ACVRL1, ANXA1, CHTF8, CXCR4, FGF2, HSPA1B, IFIT1, PKMYT1, RIPK1, SMUG1

Column: 41467_2023_39958_MOESM4_ESM.xlsx-Supplementary_Data_3-Unnamed_103
Caption: clinical research and therapy follows the criteria published by the International Society for Cellular Therapy**1**  Supplementary Data 1–13
Genes (11): ACACA, BIRC5, CDK2, EIF2AK3, FKBP1B, H1-6, IMP3, PINX1, SLC41A1, SMAD6, SOD1

Column: 41467_2023_39958_MOESM4_ESM.xlsx-Supplementary_Data_3-Unnamed_104
Caption: clinical research and therapy follows the criteria published by the International Society for Cellular Therapy**1**  Supplementary Data 1–13
Genes (10): CDC26, CDCA8, H2AX, IGF1, MB, SMAD2, SPCS1, SUMO1, TEAD4, TIPARP

Column: 41467_2023_39958_MOESM4_ESM.xlsx-Supplementary_Data_3-Unnamed_105
Caption: clinical research and therapy follows the criteria published by the International Society for Cellular Therapy**1**  Supplementary Data 1–13
Genes (10): CASQ1, DNAJA4, E2F5, H2BC5, IGF2, MMP11, MSTO1, PAK4, TDG, TUBB4B

Column: 41467_2023_39958_MOESM4_ESM.xlsx-Supplementary_Data_3-Unnamed_106
Caption: clinical research and therapy follows the criteria published by the International Society for Cellular Therapy**1**  Supplementary Data 1–13
Genes (10): ALDH6A1, CDK4, GEN1, H2BC3, KLF5, MTOR, PPP2R1A, TNP1, VEGFA, ZFP36L1

Column: 41467_2023_39958_MOESM4_ESM.xlsx-Supplementary_Data_3-Unnamed_107
Caption: clinical research and therapy follows the criteria published by the International Society for Cellular Therapy**1**  Supplementary Data 1–13
Genes (10): BHLHE40, FBXW7, H3-3A, IK, MSX2, PDLIM7, SKIC3, SMAD1, TP53, WEE1

Column: 41467_2023_39958_MOESM4_ESM.xlsx-Supplementary_Data_3-Unnamed_108
Caption: clinical research and therapy follows the criteria published by the International Society for Cellular Therapy**1**  Supplementary Data 1–13
Genes (10): AK1, CEBPG, E2F4, H3-3B, IL1A, NPR2, SLF2, SMAD3, TP73, TUBB2A

Column: 41467_2023_39958_MOESM4_ESM.xlsx-Supplementary_Data_3-Unnamed_109
Caption: clinical research and therapy follows the criteria published by the International Society for Cellular Therapy**1**  Supplementary Data 1–13
Genes (10): CDK5RAP2, DNAJA1, E2F3, FUS, H1-1, IL1B, NR4A2, SMAD4, TAGLN, TREX2

Column: 41467_2023_39958_MOESM4_ESM.xlsx-Supplementary_Data_3-Unnamed_110
Caption: clinical research and therapy follows the criteria published by the International Society for Cellular Therapy**1**  Supplementary Data 1–13
Genes (10): EIF5, EXOSC10, HELLS, INCENP, RIOK2, RIT1, SMAD5, TP53, UBE2A, ZBTB7B

Column: 41467_2023_39958_MOESM4_ESM.xlsx-Supplementary_Data_3-Unnamed_111
Caption: clinical research and therapy follows the criteria published by the International Society for Cellular Therapy**1**  Supplementary Data 1–13
Genes (10): E2F2, EEF2, GCC1, HHEX, INS, MEF2A, PCID2, PRLH, SMAD6, UBE2B

Column: 41467_2023_39958_MOESM4_ESM.xlsx-Supplementary_Data_3-Unnamed_112
Caption: clinical research and therapy follows the criteria published by the International Society for Cellular Therapy**1**  Supplementary Data 1–13
Genes (10): ANKRD2, EXOC2, HDAC8, HMGB1, HSPA5, INSR, MEF2C, ORC1, SDF4, UBE2N

Column: 41467_2023_39958_MOESM4_ESM.xlsx-Supplementary_Data_3-Unnamed_113
Caption: clinical research and therapy follows the criteria published by the International Society for Cellular Therapy**1**  Supplementary Data 1–13
Genes (10): AKT2, HMGB2, IFRD1, KIF2A, MEF2D, ORC2, PAIP1, PLAC8, TEX14, UBE2V1

Column: 41467_2023_39958_MOESM4_ESM.xlsx-Supplementary_Data_3-Unnamed_114
Caption: clinical research and therapy follows the criteria published by the International Society for Cellular Therapy**1**  Supplementary Data 1–13
Genes (10): BANF1, CCNE2, HMGB3, KIF11, KLF2, LAMA2, MEN1, MEX3C, PSMG2, UBE2V2

Column: 41467_2023_39958_MOESM4_ESM.xlsx-Supplementary_Data_3-Unnamed_115
Caption: clinical research and therapy follows the criteria published by the International Society for Cellular Therapy**1**  Supplementary Data 1–13
Genes (9): ACHE, CDK6, CHMP1B, DENND2B, HMGA1, KIFC1, MCL1, SIRT6, UNG

Column: 41467_2023_39958_MOESM4_ESM.xlsx-Supplementary_Data_3-Unnamed_116
Caption: clinical research and therapy follows the criteria published by the International Society for Cellular Therapy**1**  Supplementary Data 1–13
Genes (8): HECW2, HNRNPA2B1, IFRD1, KIF25, NCKAP5L, ORC4, PDGFRA, UPF1

Column: 41467_2023_39958_MOESM4_ESM.xlsx-Supplementary_Data_3-Unnamed_117
Caption: clinical research and therapy follows the criteria published by the International Society for Cellular Therapy**1**  Supplementary Data 1–13
Genes (9): CCNB2, CITED1, ENPP1, H3C15, KIF22, NCAM1, OSGIN1, RAD21, UVRAG

Column: 41467_2023_39958_MOESM4_ESM.xlsx-Supplementary_Data_3-Unnamed_118
Caption: clinical research and therapy follows the criteria published by the International Society for Cellular Therapy**1**  Supplementary Data 1–13
Genes (8): CDK7, ERAP1, KPNB1, MSX2, PPP1CC, RAD51C, SYNGR2, VCP

Column: 41467_2023_39958_MOESM4_ESM.xlsx-Supplementary_Data_3-Unnamed_119
Caption: clinical research and therapy follows the criteria published by the International Society for Cellular Therapy**1**  Supplementary Data 1–13
Genes (9): H1-7, MAD2L2, MYOC, PICK1, PIM1, RAN, RHOA, SAT1, WRNIP1

Column: 41467_2023_39958_MOESM4_ESM.xlsx-Supplementary_Data_3-Unnamed_120
Caption: clinical research and therapy follows the criteria published by the International Society for Cellular Therapy**1**  Supplementary Data 1–13
Genes (9): ATF4, COL6A3, IGHMBP2, LRP5, ORC5, RB1, RETREG1, SOCS3, XAB2

Column: 41467_2023_39958_MOESM4_ESM.xlsx-Supplementary_Data_3-Unnamed_121
Caption: clinical research and therapy follows the criteria published by the International Society for Cellular Therapy**1**  Supplementary Data 1–13
Genes (8): CENPK, CRAT, HDAC1, MAD2L1, NELL1, PPARD, TNFAIP3, XPC

Column: 41467_2023_39958_MOESM4_ESM.xlsx-Supplementary_Data_3-Unnamed_122
Caption: clinical research and therapy follows the criteria published by the International Society for Cellular Therapy**1**  Supplementary Data 1–13
Genes (9): CENPS, DMPK, HDAC2, MKI67, NCAPG, NF1, PPARG, TUBB6, XRCC2

Column: 41467_2023_39958_MOESM4_ESM.xlsx-Supplementary_Data_3-Unnamed_123
Caption: clinical research and therapy follows the criteria published by the International Society for Cellular Therapy**1**  Supplementary Data 1–13
Genes (9): CCNH, CENPW, MYH11, MZT1, NOTCH1, SFPQ, TRPM4, XRCC3, ZFP36L2

Column: 41467_2023_39958_MOESM4_ESM.xlsx-Supplementary_Data_3-Unnamed_124
Caption: clinical research and therapy follows the criteria published by the International Society for Cellular Therapy**1**  Supplementary Data 1–13
Genes (9): BRD2, CCNB3, MYBL2, MYH9, NPPC, PID1, RAD21L1, TSPYL6, XRCC4

Column: 41467_2023_39958_MOESM4_ESM.xlsx-Supplementary_Data_3-Unnamed_125
Caption: clinical research and therapy follows the criteria published by the International Society for Cellular Therapy**1**  Supplementary Data 1–13
Genes (8): ANAPC1, ASXL2, ATM, CENPP, CSRNP1, DDR2, IGF1, XRCC6

Column: 41467_2023_39958_MOESM4_ESM.xlsx-Supplementary_Data_3-Unnamed_126
Caption: clinical research and therapy follows the criteria published by the International Society for Cellular Therapy**1**  Supplementary Data 1–13
Genes (5): ATP5F1B, CKB, DNAJB1, DRG1, GTF2H5

Column: 41467_2023_39958_MOESM4_ESM.xlsx-Supplementary_Data_3-Unnamed_127
Caption: clinical research and therapy follows the criteria published by the International Society for Cellular Therapy**1**  Supplementary Data 1–13
Genes (7): AURKC, DHH, ERF, FST, LMO3, MCM2, NEK2

Column: 41467_2023_39958_MOESM4_ESM.xlsx-Supplementary_Data_3-Unnamed_128
Caption: clinical research and therapy follows the criteria published by the International Society for Cellular Therapy**1**  Supplementary Data 1–13
Genes (7): ANGPTL8, BUB1, GEM, GPX3, LEF1, MCM3, NEUROG1

Column: 41467_2023_39958_MOESM4_ESM.xlsx-Supplementary_Data_3-Unnamed_129
Caption: clinical research and therapy follows the criteria published by the International Society for Cellular Therapy**1**  Supplementary Data 1–13
Genes (7): BUB1B, CRIM1, HSPA8, MCM4, NFE2L1, PVALB, SLC7A10

Column: 41467_2023_39958_MOESM4_ESM.xlsx-Supplementary_Data_3-Unnamed_130
Caption: clinical research and therapy follows the criteria published by the International Society for Cellular Therapy**1**  Supplementary Data 1–13
Genes (7): IL6, MCM5, NUMA1, PTP4A3, RETN, SUCO, TOP2A

Column: 41467_2023_39958_MOESM4_ESM.xlsx-Supplementary_Data_3-Unnamed_131
Caption: clinical research and therapy follows the criteria published by the International Society for Cellular Therapy**1**  Supplementary Data 1–13
Genes (7): ITGB1, KLF4, MCM6, PSMB8, SIRT7, TOP2B, WRAP73

Column: 41467_2023_39958_MOESM4_ESM.xlsx-Supplementary_Data_3-Unnamed_132
Caption: clinical research and therapy follows the criteria published by the International Society for Cellular Therapy**1**  Supplementary Data 1–13
Genes (7): DYNC1LI1, HDAC7, HSPB8, MCM7, MIDN, PTGS2, TPR

Column: 41467_2023_39958_MOESM4_ESM.xlsx-Supplementary_Data_3-Unnamed_133
Caption: clinical research and therapy follows the criteria published by the International Society for Cellular Therapy**1**  Supplementary Data 1–13
Genes (7): ACHE, CHMP1A, MNAT1, NCOA7, SUFU, TRIB3, TTK

Column: 41467_2023_39958_MOESM4_ESM.xlsx-Supplementary_Data_3-Unnamed_134
Caption: clinical research and therapy follows the criteria published by the International Society for Cellular Therapy**1**  Supplementary Data 1–13
Genes (7): BBS1, CHRNG, MRE11, NUSAP1, OXNAD1, TTN, WWOX
